Paper: PMC10600115
Source: Rummagene, which extracts columns of genes from supplementary tables. Genes are given as human symbols even where the study used another organism, and not in the table's order.

Column: 43856_2023_390_MOESM5_ESM.xlsx-Fig1b_data-Mutation
Caption: Annotations for the nCounter Tumor Signaling **3**  Supplementary Data 3
Genes (18): ALB, APC, APOB, ARID1A, ARID2, ATM, AXIN1, CCND1, CDKN2A, CTNNB1, FGF19, FGF3, FGF4, FGFR1, FGFR2, RPS6KA3, TERT, TP53

Column: 43856_2023_390_MOESM5_ESM.xlsx-Fig3b-nCounter_expression
Caption: Annotations for the nCounter Tumor Signaling **3**  Supplementary Data 3
Genes (782): ABCC1, ABCC4, ABCF1, ABCG2, ABI1, ABL1, ACKR2, ACKR3, ACOT12, ACSL3, ACTG2, ADH1A, ADM, ADORA2A, ADORA2B, AGO2, AGO4, AIMP2, AKT1, AKT1S1, AKT2, AKT3, ALDH1A3, ALDOA, ALK, AMOTL2, ANGPT2, APC, AR, ARG1, ARID1A, ARID1B, ARID2, ARID4A, ARID4B, ASH1L, ASXL2, ATF2, ATF4, ATF7IP, ATG101, ATG2B, ATG4B, ATM, ATOX1, ATP7A, ATR, ATRX, ATXN7, AURKA, AURKB, AXL, B2M, B4GALNT1, B4GALT1, BAD, BAX, BCAP31, BCL2, BCL2A1, BCL2L1, BHLHE40, BIRC3, BIRC5, BLK, BLM, BMPR1A, BMPR2, BRAF, BRCA1, BRCA2, BRIP1, BRMS1, BTK, BUB1, BUB1B, BYSL, C3AR1, CA9, CACYBP, CALML3, CARD11, CASP3, CAV1, CBX2, CCL13, CCL19, CCL2, CCL21, CCL4, CCL5, CCNA2, CCNB1, CCNB2, CCND1, CCND2, CCNE1, CCNE2, CCNF, CCNK, CCNT1, CCR1, CCR2, CCR4, CCR5, CCR7, CCS, CD14, CD163, CD19, CD209, CD22, CD244, CD247, CD27, CD274, CD276, CD28, CD300A, CD33, CD34, CD38, CD3D, CD3E, CD3G, CD4, CD40, CD40LG, CD44, CD47, CD53, CD6, CD68, CD80, CD84, CD86, CD8A, CD8B, CDC20, CDC25A, CDC25C, CDCA5, CDCA8, CDCP1, CDH1, CDH11, CDH5, CDK1, CDK12, CDK2, CDK4, CDK6, CDKN1A, CDKN2A, CEACAM1, CEACAM3, CENPA, CFLAR, CGAS, CHD8, CHEK1, CHEK2, CHMP2A, CHUK, CLOCK, CLSPN, CMKLR1, COL4A1, COL4A2, COL6A1, COL6A2, COL6A3, COP1, COX5B, CPA3, CPT2, CREB1, CREBBP, CRK, CSF1R, CSF2RA, CSF2RB, CSF3R, CTLA4, CTNNA1, CTNNB1, CTNND1, CTSW, CXCL10, CXCL11, CXCL9, CXCR2, CXCR4, CXCR6, CXXC5, CYBB, CYFIP1, DCN, DES, DICER1, DKC1, DLL3, DNA2, DNAJC14, DNMT1, DOCK1, DOCK2, DTL, DUSP6, E2F1, E2F2, EDN1, EGF, EGFR, EGLN3, EHHADH, EIF2AK3, EIF4EBP1, EIF4G1, ELOVL5, EME1, ENTPD1, ENTPD2, EOMES, EP300, EPAS1, EPC1, EPCAM, ERBB2, ERBB3, ERCC3, ERN1, ERO1A, ESR1, ESR2, ESRP1, ESRP2, EXO1, EZH2, FANCA, FANCD2, FANCI, FAS, FASLG, FASTKD4, FBLIM1, FBLN2, FBN1, FCAR, FCRL2, FEN1, FGF1, FGF19, FGF2, FGF21, FGF23, FGF7, FGFBP1, FGFR1, FGFR2, FGFR3, FGFR4, FLT1, FLT3, FLT4, FMOD, FOLH1, FOS, FOXA1, FOXM1, FOXP1, FOXP3, FPR1, FRMD6, FSTL1, FZD1, FZD4, FZD7, FZD8, G6PD, GABARAP, GABPA, GALNT3, GFAP, GLUD1, GLUD2, GLUL, GMPS, GNAI3, GNLY, GPNMB, GPT, GPX1, GRAP2, GRB7, GREM1, GRHL2, GSK3B, GSR, GSTM4, GTSE1, GUSB, GZMA, GZMB, GZMH, GZMK, H2AX, HAVCR2, HCK, HDAC1, HDC, HGF, HIF1A, HJURP, HK2, HLA-A, HLA-B, HLA-C, HLA-DQA1, HLA-DRB1, HLA-E, HMGA1, HMOX1, HRAS, HSD11B1, HSPB1, HUWE1, ICAM1, ICOS, IDH1, IDH2, IDO1, IDO2, IFNA1, IFNAR1, IFNAR2, IFNG, IFNGR2, IGF1R, IGFBP3, IKBKG, IL10, IL10RA, IL11, IL12B, IL12RB1, IL15, IL15RA, IL21R, IL22RA2, IL27RA, IL2RA, IL2RB, IL2RG, IL3RA, IL4R, IL6, IL6ST, IL7, IL7R, IL9R, INHBA, IQGAP1, IRF1, IRF3, IRF4, IRF7, ITGA1, ITGA11, ITGA5, ITGA8, ITGAL, ITGAM, ITGAV, ITGAX, ITGB1, ITGB2, ITGB3, ITGB5, ITGB6, ITGB8, ITK, ITPR1, ITPR3, JAG1, JAK1, JAK2, JAK3, JMJD1C, JUN, JUP, KAT2B, KAT6A, KAT6B, KDM1A, KDM3B, KDM5A, KDM6A, KDR, KEAP1, KIF20A, KIF23, KIF2C, KIR2DL3, KIR2DL4, KIR2DS4, KIR3DL1, KIR3DL2, KIT, KLF5, KLK2, KLK3, KLK4, KLRB1, KLRD1, KLRG1, KLRK1, KMT2A, KMT2D, KPNA2, KRAS, KRT16, KRT17, LAG3, LAIR1, LAMA2, LAMA4, LAMB1, LAMB3, LAMC1, LAMC2, LAMTOR1, LAMTOR2, LAMTOR4, LAMTOR5, LAT, LATS1, LCK, LCN2, LDHA, LIG1, LILRB2, LIN9, LMNB1, LOX, LRRC32, LTA, LTB, LTBP1, LTBR, LY96, LYN, MAFG, MAGEC1, MAGEC2, MALL, MAML2, MAP2K1, MAP2K2, MAP3K14, MAP3K7, MAPK1, MAPK13, MAPK14, MAPK3, MAPK8, MCAM, MCL1, MCM2, MCM4, MDM2, MET, MGA, MKI67, MLANA, MLH1, MLST8, MMP9, MNDA, MRPL19, MS4A1, MS4A2, MS4A4A, MSH2, MSLN, MST1R, MTHFD2, MTOR, MUC1, MUC16, MX1, MYB, MYBL2, MYC, MYD88, MYL9, NANOG, NBL1, NCAPG, NCF1, NCF2, NCK1, NCOA2, NCOR1, NCR1, NDUFA2, NDUFB1, NEIL3, NEK2, NF1, NFAM1, NFATC2, NFE2L2, NFKB1, NFKB2, NKG7, NKX3-1, NME1, NOS2, NOS3, NOTCH3, NRAS, NRDE2, NSD1, NT5E, NUDT2, NUF2, OAS1, OAS2, OAS3, OAZ1, OSM, OSMR, P4HA2, P4HB, PA2G4, PAK2, PARD3, PARP1, PARP2, PARP3, PARVA, PBRM1, PCLAF, PCNA, PDCD1, PDCD1LG2, PDGFB, PDGFRA, PDGFRB, PDK1, PDLIM5, PDPK1, PFKFB3, PFKP, PGF, PGK1, PHB1, PIK3CA, PIK3CB, PIK3CD, PIK3R1, PIK3R2, PIK3R3, PIK3R4, PIK3R5, PKM, PLA2G4A, PLAU, PLCB3, PLCG2, PLEK2, PLK1, PMAIP1, PNOC, POLE, POLR2A, POU5F1, PPAN, PRDX1, PRDX2, PRDX6, PRF1, PRIM1, PRKACA, PRKCA, PRKCB, PSMB10, PSMB7, PSMB9, PSMC4, PTCH1, PTCH2, PTEN, PTGER1, PTGER2, PTGER3, PTGER4, PTGS2, PTPN6, PTPRC, PUM1, RAC3, RAD51, RAD51AP1, RAD54B, RAD54L, RAF1, RASA1, RB1, RB1CC1, RBBP5, RBL1, RBX1, REL, RELB, RET, RFC2, RFC3, RFC4, RICTOR, RIMKLB, RNF111, ROCK1, ROCK2, RPA3, RPTOR, RRAGC, RRM2, RUNX1, RUVBL1, S100A12, SACK1A, SAV1, SDC1, SDHA, SELL, SERPINB5, SERPINE1, SETD2, SF3A1, SF3B1, SFN, SH2D1A, SH3PXD2A, SHH, SIGLEC5, SIGLEC9, SIN3A, SIRPA, SKA1, SKIL, SKP2, SLC1A5, SLC2A1, SLC7A5, SLIT2, SLPI, SMAD7, SMC3, SMO, SMS, SNAI1, SNAI2, SOCS1, SOCS3, SOD1, SORD, SOS1, SOX2, SOX7, SPDEF, SPHK2, SPIB, SPINT1, SPINT2, SQLE, SQSTM1, SRC, SREBF1, SRM, SSRP1, STAG2, STAT1, STAT3, STAT4, STING1, STIP1, STK11IP, STK3, STK4, SUPT16H, SYK, TAP1, TAP2, TAPBP, TBC1D10B, TBP, TBX21, TCF7, TCL1A, TCOF1, TEAD1, TEAD2, TEK, TERF2IP, TERT, TET2, TFDP1, TFRC, TGFB1, TGFB2, TGFB3, TGFBR2, TGM2, THBS1, THBS2, TIGIT, TIMELESS, TJP1, TLK2, TLR3, TLR4, TMPRSS2, TMUB2, TNF, TNFAIP3, TNFRSF17, TNFRSF18, TNFRSF4, TNFRSF9, TNFSF11, TNFSF13B, TNFSF14, TNFSF8, TNS1, TNS4, TOP2A, TOX, TOX2, TOX3, TOX4, TP53, TP73, TPD52, TPI1, TPX2, TRAF1, TRAF6, TRAT1, TRRAP, TSPAN1, TTK, TUBG1, TXN, TXN2, TXNRD2, TYROBP, UBB, UBE2C, UBE2T, UCHL5, UGDH, VAV1, VCP, VEGFA, VEGFB, VEGFC, VEGFD, VWF, WASF2, WEE1, WNT5A, WRAP53, WWC1, WWTR1, XBP1, XRCC2, YAP1, ZAP70, ZEB1, ZMYM2
